Paper: PMC6993391
Gene lists read by software from the paper's tables and supplementary files (Rummagene). Names were converted to human gene symbols, whatever the organism studied; row order is not kept.

Column: 13023_2020_Article_1312.nxml--Unnamed_0
Genes (5): ABCA4, EYS, GUCY2D, MAK, PRPF31
